Paper: PMC10360078 (part 5 of 7)
Source: Rummagene, which extracts columns of genes from supplementary tables. Genes are given as human symbols even where the study used another organism, and not in the table's order.

Column: NRR-18-2482_Suppl2.pdf-67-Unnamed_0; NRR-18-2482_Suppl2.pdf-67-Unnamed_14
Caption: Differentially expressed genes identified in this study (CSCI_8w vs. sham)
Genes (12): SNTA1 KIF3B PLCB4 NOP56 JAG1 IDH3B TTI1 MYL9 HCK PAK5 SEC23B CRNKL1

Column: NRR-18-2482_Suppl2.pdf-68-Unnamed_0; NRR-18-2482_Suppl2.pdf-68-Unnamed_14
Caption: Differentially expressed genes identified in this study (CSCI_8w vs. sham)
Genes (12): RPRD1B USP14 CELF4 TNNC2 CST3 MAP1LC3A SLC32A1 AHCY PIGU PPP1R16B CHMP4B ASIP

Column: NRR-18-2482_Suppl2.pdf-69-Unnamed_0; NRR-18-2482_Suppl2.pdf-69-Unnamed_14
Caption: Differentially expressed genes identified in this study (CSCI_8w vs. sham)
Genes (15): NOL4 WDR13 PSMD10 ANKRD12 AMMECR1 MYL12A CSTF2 RNMT GLRA2 SRPX ATG4A MYOM1 RIOK3 SMAD7 VAPA

Column: NRR-18-2482_Suppl2.pdf-70-Unnamed_0; NRR-18-2482_Suppl2.pdf-70-Unnamed_14
Caption: Differentially expressed genes identified in this study (CSCI_8w vs. sham)
Genes (13): PGK1 RBBP7 RENBP STAG2 CCDC22 PIM2 XIAP SMS FMR1 SMARCA1 ATP11C ZC3H12B EEA1

Column: NRR-18-2482_Suppl2.pdf-71-Unnamed_0; NRR-18-2482_Suppl2.pdf-71-Unnamed_14
Caption: Differentially expressed genes identified in this study (CSCI_8w vs. sham)
Genes (14): PCYT1B TIMP1 PIN4 ZDHHC15 FGF14 RBM3 NALCN FNDC3A CDK16 PORCN USP11 MAGED2 FGD1 FGF9

Column: NRR-18-2482_Suppl2.pdf-72-Unnamed_0; NRR-18-2482_Suppl2.pdf-72-Unnamed_14
Caption: Differentially expressed genes identified in this study (CSCI_8w vs. sham)
Genes (15): RGCC SGCG FLT1 NUTF2 NFAT5 SUPT20H ZNF423 CBLN1 N4BP1 CLN5 PARP4 KPNA3 LYRM1 INTS6 HSF4

Column: NRR-18-2482_Suppl2.pdf-73-Unnamed_0; NRR-18-2482_Suppl2.pdf-73-Unnamed_14
Caption: Differentially expressed genes identified in this study (CSCI_8w vs. sham)
Genes (12): USB1 MMP15 MLYCD HCFC1R1 COG4 SLC38A7 PSMD7 CTCF PARD6A NME3 PLA2G15 NDRG4

Column: NRR-18-2482_Suppl2.pdf-74-Unnamed_0; NRR-18-2482_Suppl2.pdf-74-Unnamed_14
Caption: Differentially expressed genes identified in this study (CSCI_8w vs. sham)
Genes (11): DNAJA3 TOX3 TAF1C GGA2 UBFD1 EEF2K SALL1 NME4 GSPT1 COTL1 CRYM

Column: NRR-18-2482_Suppl2.pdf-75-Unnamed_0; NRR-18-2482_Suppl2.pdf-75-Unnamed_14
Caption: Differentially expressed genes identified in this study (CSCI_8w vs. sham)
Genes (13): CCP110 LACTB MAZ CSK RPGRIP1L IGDCC4 RASL12 HERC1 RAB11A CTSH TRIP4 CORO2B IQCH

Column: NRR-18-2482_Suppl2.pdf-76-Unnamed_0; NRR-18-2482_Suppl2.pdf-76-Unnamed_14
Caption: Differentially expressed genes identified in this study (CSCI_8w vs. sham)
Genes (12): TJP1 GABPB1 ZDHHC2 TMEM87A NBN EIF3J DECR1 FZD3 ZNF106 INTS9 EYA1 EHD4

Column: NRR-18-2482_Suppl2.pdf-77-Unnamed_0; NRR-18-2482_Suppl2.pdf-77-Unnamed_14
Caption: Differentially expressed genes identified in this study (CSCI_8w vs. sham)
Genes (16): SFRP1 EMC2 RAB2A PLAT GDAP1 EIF3E TRPS1 INTS10 JPH1 UBR5 GFUS UBE2W NDRG1 STMN2 NCALD EEF1D

Column: NRR-18-2482_Suppl2.pdf-78-Unnamed_0; NRR-18-2482_Suppl2.pdf-78-Unnamed_14
Caption: Differentially expressed genes identified in this study (CSCI_8w vs. sham)
Genes (16): NUCB1 SLC39A14 SNRNP70 ECH1 TUSC3 GYS1 PPP2CB MCM4 NEFM GSR KLHDC4 CLPTM1 ASAH1 HNRNPL OAZ1 CKM

Column: NRR-18-2482_Suppl2.pdf-79-Unnamed_0; NRR-18-2482_Suppl2.pdf-79-Unnamed_14
Caption: Differentially expressed genes identified in this study (CSCI_8w vs. sham)
Genes (20): DYRK1B FAM32A TBCB YJU2B NOVA2 PDCD5 PPP6R1 RPS16 TNNT1 HNRNPUL1 HACL2 APLP1 SYDE1 SGTA GPI MED25 PLD3 AKAP8 DMPK C19orf53

Column: NRR-18-2482_Suppl2.pdf-80-Unnamed_0; NRR-18-2482_Suppl2.pdf-80-Unnamed_14
Caption: Differentially expressed genes identified in this study (CSCI_8w vs. sham)
Genes (15): CDC37 NAPA KDELR1 LIM2 GRWD1 CEACAM5 NOP53 ATP1A3 BABAM1 MYH14 MRPL4 RPS19 MEGF8 ETFB DMAC2

Column: NRR-18-2482_Suppl2.pdf-81-Unnamed_0; NRR-18-2482_Suppl2.pdf-81-Unnamed_14
Caption: Differentially expressed genes identified in this study (CSCI_8w vs. sham)
Genes (17): WDR83OS NAMPT RPL18A FKBP8 ARMC6 BCAT2 LIG1 PPP2R1A ARRDC2 GRIK5 TNPO2 PRPF31 PMPCB USF2 DNAJC2 SUGP1 COPE

Column: NRR-18-2482_Suppl2.pdf-82-Unnamed_0; NRR-18-2482_Suppl2.pdf-82-Unnamed_14
Caption: Differentially expressed genes identified in this study (CSCI_8w vs. sham)
Genes (12): H2AZ2 CAV2 OGDH CAV1 SP4 HBP1 DNAJB6 MTPN WDR91 HOXA2 CBLL1 TFEC

Column: NRR-18-2482_Suppl2.pdf-83-Unnamed_0; NRR-18-2482_Suppl2.pdf-83-Unnamed_14
Caption: Differentially expressed genes identified in this study (CSCI_8w vs. sham)
Genes (11): EIF3B CPED1 IQCE HSPB1 HOXA6 HOXA5 ABHD11 TAX1BP1 PTPRZ1 HIBADH HOXA3

Column: NRR-18-2482_Suppl2.pdf-84-Unnamed_0; NRR-18-2482_Suppl2.pdf-84-Unnamed_14
Caption: Differentially expressed genes identified in this study (CSCI_8w vs. sham)
Genes (12): PHF14 SPAM1 NRF1 WASL GLCCI1 IMPDH1 AIMP2 AGFG2 EZH2 PCOLCE C1GALT1 SFRP4

Column: NRR-18-2482_Suppl2.pdf-85-Unnamed_0; NRR-18-2482_Suppl2.pdf-85-Unnamed_14
Caption: Differentially expressed genes identified in this study (CSCI_8w vs. sham)
Genes (17): AKNA RHEB TLE4 LHX2 FKTN NMRK1 AEBP1 FSD1L POU6F2 TGFBR1 PRKAG2 MEGF9 ACTR3C BCL7B MYL7 MEST TMEM248

Column: NRR-18-2482_Suppl2.pdf-86-Unnamed_0; NRR-18-2482_Suppl2.pdf-86-Unnamed_14
Caption: Differentially expressed genes identified in this study (CSCI_8w vs. sham)
Genes (12): PIP5K1B ELAVL2 NCS1 NPDC1 SHB MPDZ DNM1 FUBP3 RAPGEF1 EDF1 TYRP1 CDC37L1

Column: NRR-18-2482_Suppl2.pdf-87-Unnamed_0; NRR-18-2482_Suppl2.pdf-87-Unnamed_14
Caption: Differentially expressed genes identified in this study (CSCI_8w vs. sham)
Genes (17): DDX50 MAPK8 ZFAND5 ATE1 PPP3CB RASSF4 EIF3A ERLIN1 HPS1 ACTA2 UBE2R2 ABHD17B PDLIM1 CCSER2 FBXW4 RAB11FIP2 UNC5B

Column: NRR-18-2482_Suppl2.pdf-88-Unnamed_0; NRR-18-2482_Suppl2.pdf-88-Unnamed_14
Caption: Differentially expressed genes identified in this study (CSCI_8w vs. sham)
Genes (14): SHOC2 SH3PXD2A CUL2 CCNY TFAM ARHGAP21 EBF3 ZMIZ1 SORCS1 GBF1 CPEB3 RPL28 GLRX3 TNKS2

Column: NRR-18-2482_Suppl2.pdf-89-Unnamed_0
Caption: Differentially expressed genes identified in this study (CSCI_8w vs. sham)
Genes (14): PPIF SEPTIN4 RUNDC3A NUFIP2 GIT1 FBXL20 RPL19 CBX1 TBC1D12 LGI1 RPS6KB1 PSMD3 MTMR4 UBTF

Column: NRR-18-2482_Suppl2.pdf-89-Unnamed_14
Caption: Differentially expressed genes identified in this study (CSCI_8w vs. sham)
Genes (13): MTMR4 PSMD3 RPL19 TBC1D12 GIT1 NUFIP2 UBTF CBX1 RUNDC3A FBXL20 LGI1 RPS6KB1 PPIF

Column: NRR-18-2482_Suppl2.pdf-90-Unnamed_0; NRR-18-2482_Suppl2.pdf-90-Unnamed_14
Caption: Differentially expressed genes identified in this study (CSCI_8w vs. sham)
Genes (14): CAMTA2 C1QBP HOXB6 MED13 RAI1 DDX5 AKAP10 SLC25A11 MED31 SYNGR2 ENO3 PFN1 CCDC47 ICAM2

Column: NRR-18-2482_Suppl2.pdf-91-Unnamed_0; NRR-18-2482_Suppl2.pdf-91-Unnamed_14
Caption: Differentially expressed genes identified in this study (CSCI_8w vs. sham)
Genes (11): EZH1 LGALS3BP LUC7L3 PSMD11 VAT1 HDAC5 CNTNAP1 SGCA ABCC3 COL1A1 PPP1R9B

Column: NRR-18-2482_Suppl2.pdf-92-Unnamed_0; NRR-18-2482_Suppl2.pdf-92-Unnamed_14
Caption: Differentially expressed genes identified in this study (CSCI_8w vs. sham)
Genes (12): PRKAR1A DUSP3 YWHAE MAP2K6 HLF MYH3 WSB1 SLC38A12 EFNB3 SMURF2 EFTUD2 VTN

Column: NRR-18-2482_Suppl2.pdf-93-Unnamed_0; NRR-18-2482_Suppl2.pdf-93-Unnamed_14
Caption: Differentially expressed genes identified in this study (CSCI_8w vs. sham)
Genes (18): UBE2D3 USP46 CHIC2 NDUFC1 DCUN1D4 TNFAIP1 ELF2 OCIAD1 ALDOC PHF12 PHOX2B INPP4B MAPK10 SUPT6H NOAZFP SLAIN2 UNC119 KLHL2

Column: NRR-18-2482_Suppl2.pdf-94-Unnamed_0; NRR-18-2482_Suppl2.pdf-94-Unnamed_14
Caption: Differentially expressed genes identified in this study (CSCI_8w vs. sham)
Genes (12): RPL34 DHX15 CLCN3 FRG1 SOD3 CPE GRPEL1 WFS1 TBC1D19 GALNT7 FBXW7 TRIM2

Column: NRR-18-2482_Suppl2.pdf-95-Unnamed_0; NRR-18-2482_Suppl2.pdf-95-Unnamed_14
Caption: Differentially expressed genes identified in this study (CSCI_8w vs. sham)
Genes (15): LPXN DNAJC4 CTSC GLRB FNBP4 NSD2 KLF3 OSBP MTCH2 SH3D19 RAPGEF2 DDX25 CRYAB HSPA8 PPARGC1A

Column: NRR-18-2482_Suppl2.pdf-96-Unnamed_0; NRR-18-2482_Suppl2.pdf-96-Unnamed_14
Caption: Differentially expressed genes identified in this study (CSCI_8w vs. sham)
Genes (16): PRPF19 TRIM3 UBE4A CHORDC1 NRXN2 PPP6R3 KMT5B SLC1A2 CPT1A COMMD9 ST3GAL4 DDX6 PDHX EIF4G2 HIPK3 GALNT18

Column: NRR-18-2482_Suppl2.pdf-97-Unnamed_0; NRR-18-2482_Suppl2.pdf-97-Unnamed_14
Caption: Differentially expressed genes identified in this study (CSCI_8w vs. sham)
Genes (12): RPS13 SOX6 MADD AMBRA1 NDUFS8 ACCS NUP98 CD81 GTF2H1 C11orf58 NAA40 PITPNM1

Column: NRR-18-2482_Suppl2.pdf-98-Unnamed_0; NRR-18-2482_Suppl2.pdf-98-Unnamed_14
Caption: Differentially expressed genes identified in this study (CSCI_8w vs. sham)
Genes (18): ACSS3 KCTD10 WNT5B MLEC METAP2 COQ5 VWF CSRNP2 ATP5F1B LTA4H TNS2 PRPF40B ELK3 DAO PPM1H RSRC2 CAPRIN2 PTGES3

Column: NRR-18-2482_Suppl2.pdf-99-Unnamed_0; NRR-18-2482_Suppl2.pdf-99-Unnamed_14
Caption: Differentially expressed genes identified in this study (CSCI_8w vs. sham)
Genes (13): DUSP16 ARPC3 KCNA1 CAND1 CNOT2 CPSF6 COPZ1 ALDH2 NAA25 RAB5B KRR1 MYL2 PRMT8

Column: NRR-18-2482_Suppl2.pdf-100-Unnamed_0; NRR-18-2482_Suppl2.pdf-100-Unnamed_14
Caption: Differentially expressed genes identified in this study (CSCI_8w vs. sham)
Genes (14): PHC1 ATN1 GAPDH ING4 USP5 C2CD5 C12orf57 RIC8B ENO2 HCFC2 TPI1 LDHB CHD4 PRKAB1

Column: NRR-18-2482_Suppl2.pdf-101-Unnamed_0
Caption: Differentially expressed genes identified in this study (CSCI_8w vs. sham)
Genes (14): FRK FBXO5 STK38 KHDRBS2 CEP85L SASH1 MRPL18 ASF1A RWDD1 RBM24 MDN1 SRSF3 ZNF451 KCTD20

Column: NRR-18-2482_Suppl2.pdf-101-Unnamed_14
Caption: Differentially expressed genes identified in this study (CSCI_8w vs. sham)
Genes (15): STK38 FRK SRSF3 ZNF451 KHDRBS2 FBXO5 RBM24 SOD2 CEP85L MDN1 SASH1 MRPL18 KCTD20 ASF1A RWDD1

Column: NRR-18-2482_Suppl2.pdf-102-Unnamed_0; NRR-18-2482_Suppl2.pdf-102-Unnamed_14
Caption: Differentially expressed genes identified in this study (CSCI_8w vs. sham)
Genes (17): PTP4A1 SMAP1 SOBP HECA ASCC3 C6orf62 UNC93A MED23 RPS12 WASF1 ARFGEF3 SLC16A10 QKI EYA4 E2F3 EPM2A CCNC

Column: NRR-18-2482_Suppl2.pdf-103-Unnamed_0; NRR-18-2482_Suppl2.pdf-103-Unnamed_14
Caption: Differentially expressed genes identified in this study (CSCI_8w vs. sham)
Genes (13): TBP SRF GMDS CDC50A PRP4K PTK7 TFEB VEGFA COX7A2 FAM120B SENP6 SMOC2 MRPL2

Column: NRR-18-2482_Suppl2.pdf-104-Unnamed_0; NRR-18-2482_Suppl2.pdf-104-Unnamed_14
Caption: Differentially expressed genes identified in this study (CSCI_8w vs. sham)
Genes (14): NNT MRPS30 TENT4A PFDN1 ERBIN BRD8 HBEGF SPARC TENT5A FBRSL1 HSPA9 CLIC5 ENPP5 SLC29A1

Column: NRR-18-2482_Suppl2.pdf-105-Unnamed_0; NRR-18-2482_Suppl2.pdf-105-Unnamed_14
Caption: Differentially expressed genes identified in this study (CSCI_8w vs. sham)
Genes (12): IK RNF130 ARRDC3 CDH6 THBS4 HAND1 CERT1 GOLPH3 CLK4 PDE8B HMGCR FAF2

Column: NRR-18-2482_Suppl2.pdf-106-Unnamed_0; NRR-18-2482_Suppl2.pdf-106-Unnamed_14
Caption: Differentially expressed genes identified in this study (CSCI_8w vs. sham)
Genes (16): TRIM23 ARB2A SLC12A7 TCERG1 PPP2CA CSNK1A1 NR3C1 MACROH2A1 SLC27A6 TRAPPC13 SEC24A PPWD1 PDE4D WWC1 TARS1 SKP1

Column: NRR-18-2482_Suppl2.pdf-107-Unnamed_0; NRR-18-2482_Suppl2.pdf-107-Unnamed_14
Caption: Differentially expressed genes identified in this study (CSCI_8w vs. sham)
Genes (11): TIMMDC1 CPEB4 HMGXB3 BCL6 SELENOK AMOTL2 HRH2 CD86 ERGIC1 ACTR8 DBN1

Column: NRR-18-2482_Suppl2.pdf-108-Unnamed_0; NRR-18-2482_Suppl2.pdf-108-Unnamed_14
Caption: Differentially expressed genes identified in this study (CSCI_8w vs. sham)
Genes (10): SLC25A36 CEP70 FGF12 PDCD10 XRN1 ARMC8 UBE3A RBP1 COL7A1 RNF7

Column: NRR-18-2482_Suppl2.pdf-109-Unnamed_0; NRR-18-2482_Suppl2.pdf-109-Unnamed_14
Caption: Differentially expressed genes identified in this study (CSCI_8w vs. sham)
Genes (13): RPL24 ACAP2 HYAL1 KLHL18 BBX ABTB1 ECT2 GBE1 GNAI2 FXR1 TFG HES1 SCAP

Column: NRR-18-2482_Suppl2.pdf-110-Unnamed_0; NRR-18-2482_Suppl2.pdf-110-Unnamed_14
Caption: Differentially expressed genes identified in this study (CSCI_8w vs. sham)
Genes (17): ABCC5 MRPL3 ABHD14B EFCC1 NKTR INO80D EIF1B EIF4G1 PEX5L CLCN2 SSR3 TNNC1 SPCS1 ZBTB47 SLC4A3 FOXP1 KLHL24

Column: NRR-18-2482_Suppl2.pdf-111-Unnamed_0; NRR-18-2482_Suppl2.pdf-111-Unnamed_14
Caption: Differentially expressed genes identified in this study (CSCI_8w vs. sham)
Genes (11): NUCLEOLIN PIKFYVE STAM2 ACTR3 CENPA FAHD2A MOB1A TP53I3 TFCP2L1 RTKN LMAN2L

Column: NRR-18-2482_Suppl2.pdf-112-Unnamed_0; NRR-18-2482_Suppl2.pdf-112-Unnamed_14
Caption: Differentially expressed genes identified in this study (CSCI_8w vs. sham)
Genes (14): AUP1 NRBP1 RTN4 TTC31 SNX17 RPS15 FNDC4 CLIP4 PCGF1 PSMD14 SPTBN1 PPM1G TANC1 CCDC88A

Column: NRR-18-2482_Suppl2.pdf-113-Unnamed_0; NRR-18-2482_Suppl2.pdf-113-Unnamed_14
Caption: Differentially expressed genes identified in this study (CSCI_8w vs. sham)
Genes (16): IGFBP5 MOB4 GNLY STK16 LANCL1 GLS HDLBP SF3B1 SMYD1 EHBP1 USP34 COQ10B IGFBP2 FN1 FHL2 PAPOLG

Column: NRR-18-2482_Suppl2.pdf-114-Unnamed_0; NRR-18-2482_Suppl2.pdf-114-Unnamed_14
Caption: Differentially expressed genes identified in this study (CSCI_8w vs. sham)
Genes (12): ODC1 BIRC6 COX7A2L STRN ORC4 ID2 TPO STK25 SOS1 PLCL1 SLC25A12 SRSF7

Column: NRR-18-2482_Suppl2.pdf-115-Unnamed_0; NRR-18-2482_Suppl2.pdf-115-Unnamed_14
Caption: Differentially expressed genes identified in this study (CSCI_8w vs. sham)
Genes (9): SUMO1 ATF2 AAK1 EPHA4 BCL9 TIA1 TRAK2 RND3 FARSB

Column: NRR-18-2482_Suppl2.pdf-116-Unnamed_0; NRR-18-2482_Suppl2.pdf-116-Unnamed_14
Caption: Differentially expressed genes identified in this study (CSCI_8w vs. sham)
Genes (11): CHD5 PARK7 SRSF4 TNR RPL22 TMEM59 OPRD1 ICMT DHCR24 SCP2 PRRX1

Column: NRR-18-2482_Suppl2.pdf-117-Unnamed_0; NRR-18-2482_Suppl2.pdf-117-Unnamed_14
Caption: Differentially expressed genes identified in this study (CSCI_8w vs. sham)
Genes (10): KCNC4 HDAC1 ASH1L RNF19B TRIM62 DLGAP3 SCAMP3 RAP1A ATP5PB EDEM3

Column: NRR-18-2482_Suppl2.pdf-118-Unnamed_0; NRR-18-2482_Suppl2.pdf-118-Unnamed_14
Caption: Differentially expressed genes identified in this study (CSCI_8w vs. sham)
Genes (11): DOCK7 MFN2 GON4L DNAJC6 GADD45A IVNS1ABP SMG7 C1orf21 FBXO2 SFPQ PLA2G4A

Column: NRR-18-2482_Suppl2.pdf-119-Unnamed_0; NRR-18-2482_Suppl2.pdf-119-Unnamed_14
Caption: Differentially expressed genes identified in this study (CSCI_8w vs. sham)
Genes (14): AKT3 KCNQ4 PLEKHM2 ACADM PRDM2 MAP7D1 PHTF1 TTF2 MYCL WLS SRSF11 RIMS3 OLFML3 LGALS8

Column: NRR-18-2482_Suppl2.pdf-120-Unnamed_0; NRR-18-2482_Suppl2.pdf-120-Unnamed_14
Caption: Differentially expressed genes identified in this study (CSCI_8w vs. sham)
Genes (13): IPO13 ADGRL2 ERI3 DR1 ATP6V0B HMGCL KLHL12 ID3 PRPF3 SDHB APH1A KDM5B RBBP5

Column: NRR-18-2482_Suppl2.pdf-121-Unnamed_0; NRR-18-2482_Suppl2.pdf-121-Unnamed_14
Caption: Differentially expressed genes identified in this study (CSCI_8w vs. sham)
Genes (14): PRDX6 RSRP1 CNN3 ABCD3 NENF PTBP2 VAMP4 MTFR1L RCOR3 PRRC2C PROX1 SLC35A3 STMN1 DPH5

Column: NRR-18-2482_Suppl2.pdf-122-Unnamed_0; NRR-18-2482_Suppl2.pdf-122-Unnamed_14
Caption: Differentially expressed genes identified in this study (CSCI_8w vs. sham)
Genes (13): RCN2 TNNT2 APOA1 KMT2A ARID1A RPA2 PPP1R8 OSBPL9 ESYT2 RPS25 STK11 CTSD STAG1

Column: NRR-18-2482_Suppl2.pdf-123-Unnamed_0; NRR-18-2482_Suppl2.pdf-123-Unnamed_14
Caption: Differentially expressed genes identified in this study (CSCI_8w vs. sham)
Genes (15): FILIP1 ANKRD13C MYL12B SGIP1 KLF7 PHF3 SLC16A7 FBXL5 FOXO3 SGK1 CREB1 VAMP8 NRP2 SPCS2 HMGN3

Column: NRR-18-2482_Suppl2.pdf-124-Unnamed_0; NRR-18-2482_Suppl2.pdf-124-Unnamed_14
Caption: Differentially expressed genes identified in this study (CSCI_8w vs. sham)
Genes (14): CASQ2 NDUFB3 RPN2 CCNI PCDH17 CCND2 KLF12 UBN1 KLF9 UCHL3 UBE2B SPP1 SATB2 PKD2

Column: NRR-18-2482_Suppl2.pdf-125-Unnamed_0; NRR-18-2482_Suppl2.pdf-125-Unnamed_14
Caption: Differentially expressed genes identified in this study (CSCI_8w vs. sham)
Genes (16): PTBP3 HEATR1 FBXW2 TJP2 SENP5 NDUFA8 CTNNAL1 RAD23B PTPA SET RAB14 PPP6C C1orf198 FKBP15 HSDL2 MAPKAP1

Column: NRR-18-2482_Suppl2.pdf-126-Unnamed_0; NRR-18-2482_Suppl2.pdf-126-Unnamed_14
Caption: Differentially expressed genes identified in this study (CSCI_8w vs. sham)
Genes (13): ALDH6A1 IRF2BPL SLIRP IFI27L2 YLPM1 NEK9 RBM25 PPP4R4 DENND1A TGFB3 TTLL5 NPC2 DLST

Column: NRR-18-2482_Suppl2.pdf-127-Unnamed_0; NRR-18-2482_Suppl2.pdf-127-Unnamed_14
Caption: Differentially expressed genes identified in this study (CSCI_8w vs. sham)
Genes (14): YPEL5 RHOQ ATAD2B BCL11A DNMT3A TMEM214 TSLIG3A CRIPT CUTC ATL2 YIPF4 PYROXD2 IDE SLF2

Column: NRR-18-2482_Suppl2.pdf-128-Unnamed_0; NRR-18-2482_Suppl2.pdf-128-Unnamed_14
Caption: Differentially expressed genes identified in this study (CSCI_8w vs. sham)
Genes (12): HOXB8 MXI1 HELLS ARMH3 HOXB3 DUSP1 KANSL1 TEK GNA13 HOXB5 GOT1 SMNDC1

Column: NRR-18-2482_Suppl2.pdf-129-Unnamed_0; NRR-18-2482_Suppl2.pdf-129-Unnamed_14
Caption: Differentially expressed genes identified in this study (CSCI_8w vs. sham)
Genes (14): CYSTM1 ENOX1 PLXDC2 HSPH1 TAF12 PCMT1 SMAD9 MSANTD2 ENY2 ARAP3 TCP1 KIAA1217 EXOSC8 GRIA2

Column: NRR-18-2482_Suppl2.pdf-130-Unnamed_0; NRR-18-2482_Suppl2.pdf-130-Unnamed_14
Caption: Differentially expressed genes identified in this study (CSCI_8w vs. sham)
Genes (10): PAIP2 TMPO EGR1 FAM53C SERP1 KDM3B UTP20 WASHC3 ETF1 SIL1

Column: NRR-18-2482_Suppl2.pdf-131-Unnamed_0; NRR-18-2482_Suppl2.pdf-131-Unnamed_14
Caption: Differentially expressed genes identified in this study (CSCI_8w vs. sham)
Genes (14): SPOP SCPEP1 NPPB PSPC1 TSHZ3 AKAP1 TENT4B TARDBP LYPLA1 EPHX2 CLU TBX2 ECHDC2 ZNF706

Column: NRR-18-2482_Suppl2.pdf-132-Unnamed_0; NRR-18-2482_Suppl2.pdf-132-Unnamed_14
Caption: Differentially expressed genes identified in this study (CSCI_8w vs. sham)
Genes (15): CRY2 TBC1D15 PDZRN3 FABP3 PDS5A LHX4 PIK3CA SLITRK3 ADGRB2 ZNF639 POPDC2 TMEM39B KHDRBS1 ZMYM2 CSMD2

Column: NRR-18-2482_Suppl2.pdf-133-Unnamed_0; NRR-18-2482_Suppl2.pdf-133-Unnamed_14
Caption: Differentially expressed genes identified in this study (CSCI_8w vs. sham)
Genes (16): UBL3 SV2C RPL5 LDB3 ZC3H7A ANXA11 OCRL PRXL2A CLCC1 ACVR2A QTMAN GTF3A TRMT13 COPA RBBP6 LRRC39

Column: NRR-18-2482_Suppl2.pdf-134-Unnamed_0
Caption: Differentially expressed genes identified in this study (CSCI_8w vs. sham)
Genes (11): HERPUD2 CCZ1 INHBA SLC66A2 ZMIZ2 SEPTIN7 NXPH1 HNRNPA2B1 HOXA7 ZNF644 MRM2

Column: NRR-18-2482_Suppl2.pdf-134-Unnamed_14
Caption: Differentially expressed genes identified in this study (CSCI_8w vs. sham)
Genes (10): NXPH1 INHBA MRM2 ZMIZ2 CCZ1 HERPUD2 HNRNPA2B1 SLC66A2 ZNF644 HOXA7

Column: NRR-18-2482_Suppl2.pdf-135-Unnamed_0; NRR-18-2482_Suppl2.pdf-135-Unnamed_14
Caption: Differentially expressed genes identified in this study (CSCI_8w vs. sham)
Genes (13): CNTFR DDX54 DCAF10 RNF11 CIT MED13L TAF1L CLTA CISD1 TWIST1 CALD1 CDKN2C SMU1

Column: NRR-18-2482_Suppl2.pdf-136-Unnamed_0; NRR-18-2482_Suppl2.pdf-136-Unnamed_14
Caption: Differentially expressed genes identified in this study (CSCI_8w vs. sham)
Genes (12): LRP1 GIPC1 IKZF4 PFDN5 TUBA1B TRIR NCKAP1L ACOT9 OPTN BHLHE41 WWP1 ATPAF1

Column: NRR-18-2482_Suppl2.pdf-137-Unnamed_0; NRR-18-2482_Suppl2.pdf-137-Unnamed_14
Caption: Differentially expressed genes identified in this study (CSCI_8w vs. sham)
Genes (13): DNPEP BAZ2B MORF4L2 ACVR1C AMD1 AGO2 CHPF PLP1 EXOSC9 NMI USP45 PFKFB2 RAP2C

Column: NRR-18-2482_Suppl2.pdf-138-Unnamed_0; NRR-18-2482_Suppl2.pdf-138-Unnamed_14
Caption: Differentially expressed genes identified in this study (CSCI_8w vs. sham)
Genes (15): VAPB SRSF6 OBSL1 CHST8 CHD6 GDAP1L1 ATP5F1E DDX27 NCOA5 SLC12A4 PIGT PLCG1 PMEPA1 SLPI IQSEC2

Column: NRR-18-2482_Suppl2.pdf-139-Unnamed_0; NRR-18-2482_Suppl2.pdf-139-Unnamed_14
Caption: Differentially expressed genes identified in this study (CSCI_8w vs. sham)
Genes (16): MPHOSPH10 NAGK MRS2 SNRNP27 USP9X KLHL31 NQO2 NDP PACSIN1 PEX6 SERPINB6 SIRT5 HIF3A TRERF1 STAMBP PAIP2B

Column: NRR-18-2482_Suppl2.pdf-140-Unnamed_0; NRR-18-2482_Suppl2.pdf-140-Unnamed_14
Caption: Differentially expressed genes identified in this study (CSCI_8w vs. sham)
Genes (10): CDKN1A AHNAK LRRFIP1 NRN1 SOX4 NUP153 SLC35B3 EMC3 RUNX2 ATXN1

Column: NRR-18-2482_Suppl2.pdf-141-Unnamed_0
Caption: Differentially expressed genes identified in this study (CSCI_8w vs. sham)
Genes (13): BBS2 RAP2A TMTC4 RNF113A EFNB2 SEPTIN6 NDUFA1 SOX21 GOT2 CNOT1 TM9SF2 PHAF1 MT2A

Column: NRR-18-2482_Suppl2.pdf-141-Unnamed_14
Caption: Differentially expressed genes identified in this study (CSCI_8w vs. sham)
Genes (12): GOT2 MT2A RAP2A SOX21 TM9SF2 PHAF1 BBS2 TMTC4 NDUFA1 CNOT1 RNF113A EFNB2

Column: NRR-18-2482_Suppl2.pdf-142-Unnamed_0; NRR-18-2482_Suppl2.pdf-142-Unnamed_14
Caption: Differentially expressed genes identified in this study (CSCI_8w vs. sham)
Genes (13): BMP4 GRIA3 MBOAT7 SLC25A23 PPP1R12C ALKBH7 RPL23 THOC2 SLC2A4RG FOSB TRIP10 PPDPF MED1

Column: NRR-18-2482_Suppl2.pdf-143-Unnamed_0; NRR-18-2482_Suppl2.pdf-143-Unnamed_14
Caption: Differentially expressed genes identified in this study (CSCI_8w vs. sham)
Genes (11): EML2 PSMF1 CENPB TMX4 PANK2 DSTN MKKS PCSK2 MRPS26 STK35 BMP2

Column: NRR-18-2482_Suppl2.pdf-144-Unnamed_0; NRR-18-2482_Suppl2.pdf-144-Unnamed_14
Caption: Differentially expressed genes identified in this study (CSCI_8w vs. sham)
Genes (12): PSMB2 NECAB3 HNRNPR MAX PLAGL2 DYNLRB1 HECTD3 RALY ERGIC3 EIF2S2 KDM5C ID1

Column: NRR-18-2482_Suppl2.pdf-145-Unnamed_0; NRR-18-2482_Suppl2.pdf-145-Unnamed_14
Caption: Differentially expressed genes identified in this study (CSCI_8w vs. sham)
Genes (13): UBA2 PRR12 RBM42 RRAS COX6B1 PRDX5 CAPNS1 THRA KLC1 STAT5A SCAF1 SBDS NR1D1

Column: NRR-18-2482_Suppl2.pdf-146-Unnamed_0; NRR-18-2482_Suppl2.pdf-146-Unnamed_14
Caption: Differentially expressed genes identified in this study (CSCI_8w vs. sham)
Genes (14): KTN1 BECN1 ZBTB1 AHDC1 DNAJC8 DLGAP5 TRAP1 SIX1 WNK4 RHOT1 HSPA2 OMG ZNF384 UXT

Column: NRR-18-2482_Suppl2.pdf-147-Unnamed_0; NRR-18-2482_Suppl2.pdf-147-Unnamed_14
Caption: Differentially expressed genes identified in this study (CSCI_8w vs. sham)
Genes (17): OMD RAP1B CANX EMC1 HNRNPH2 HP1BP3 PIN1 NUP214 COX7C MAP2K2 UBR4 BCL11B ARMCX1 HIVEP3 MASP1 YEATS4 TMEM35A

Column: NRR-18-2482_Suppl2.pdf-148-Unnamed_0; NRR-18-2482_Suppl2.pdf-148-Unnamed_14
Caption: Differentially expressed genes identified in this study (CSCI_8w vs. sham)
Genes (13): GNG11 MACF1 FBXL16 KLF2 PTPN12 YWHAH CASD1 EPS15L1 ZFP36 FGL2 DGCR6L DGCR8 PNKD

Column: NRR-18-2482_Suppl2.pdf-149-Unnamed_0; NRR-18-2482_Suppl2.pdf-149-Unnamed_14
Caption: Differentially expressed genes identified in this study (CSCI_8w vs. sham)
Genes (14): EMC4 ATF4 KLHDC10 LRRC4 MGAT3 CALU MKLN1 NDUFA5 SPECC1 DOCK4 IFT22 PODXL FLNC FOXP2

Column: NRR-18-2482_Suppl2.pdf-150-Unnamed_0; NRR-18-2482_Suppl2.pdf-150-Unnamed_14
Caption: Differentially expressed genes identified in this study (CSCI_8w vs. sham)
Genes (11): TTBK2 ICE2 CHN1 ARPP19 HAT1 IVD ALDH1A2 HOXD9 MYO1B LOXL1 INO80

Column: NRR-18-2482_Suppl2.pdf-151-Unnamed_0; NRR-18-2482_Suppl2.pdf-151-Unnamed_14
Caption: Differentially expressed genes identified in this study (CSCI_8w vs. sham)
Genes (15): PHF20L1 ADCY4 SLC44A2 ATP1B2 TXNDC17 SPCS3 CSRP3 ILF3 CCNT1 KIF1C RAB2B KCNC1 FXR2 PALLD MTUS1

Column: NRR-18-2482_Suppl2.pdf-152-Unnamed_0; NRR-18-2482_Suppl2.pdf-152-Unnamed_14
Caption: Differentially expressed genes identified in this study (CSCI_8w vs. sham)
Genes (15): FGF13 GALNT8 ARHGEF6 SAT1 TNNI3 REEP5 NALF2 SNX6 BCL2L2 PHF10 ABHD17A GAMT ITFG1 SHC2 MOSPD2

Column: NRR-18-2482_Suppl2.pdf-153-Unnamed_0; NRR-18-2482_Suppl2.pdf-153-Unnamed_14
Caption: Differentially expressed genes identified in this study (CSCI_8w vs. sham)
Genes (11): PRKCSH SAFB2 ELOF1 GADD45G CNN1 APOE CDC16 TOMM40 XPO7 NECTIN2 THEM6

Column: NRR-18-2482_Suppl2.pdf-154-Unnamed_0; NRR-18-2482_Suppl2.pdf-154-Unnamed_14
Caption: Differentially expressed genes identified in this study (CSCI_8w vs. sham)
Genes (10): USHBP1 PGPEP1 HRC OLFM1 NDUFA10 SNX9 BST2 ZSWIM6 UNC13A ACTN4

Column: NRR-18-2482_Suppl2.pdf-155-Unnamed_0
Caption: Differentially expressed genes identified in this study (CSCI_8w vs. sham)
Genes (11): PNPLA7 TRIM28 METTL26 ATXN10 UBAC1 YIPF2 TAF4 UBE2M COL5A1 CEP85 CHMP2A

Column: NRR-18-2482_Suppl2.pdf-155-Unnamed_14
Caption: Differentially expressed genes identified in this study (CSCI_8w vs. sham)
Genes (12): TAF4 PNPLA7 UBAC1 YIPF2 TRIM28 CEP85 PRRC2B UBE2M METTL26 COL5A1 ATXN10 CHMP2A

Column: NRR-18-2482_Suppl2.pdf-156-Unnamed_0; NRR-18-2482_Suppl2.pdf-156-Unnamed_14
Caption: Differentially expressed genes identified in this study (CSCI_8w vs. sham)
Genes (14): UBE4B SLC6A8 CLIP1 EDA2R UBA1 ACSS2 ATP5IF1 ARHGEF9 RBM39 HABP4 CASZ1 LRRC47 EIF3G SYNE1

Column: NRR-18-2482_Suppl2.pdf-157-Unnamed_0; NRR-18-2482_Suppl2.pdf-157-Unnamed_14
Caption: Differentially expressed genes identified in this study (CSCI_8w vs. sham)
Genes (17): MGAT1 RPL27 HIGD1B PRR7 SLC6A6 PSME3 COX7B GSE1 TRAF3 RBSN HACL1 ZNF141 TUBG1 ABCB7 COX4I1 C1QL1 ATP6V1E1

Column: NRR-18-2482_Suppl2.pdf-158-Unnamed_0; NRR-18-2482_Suppl2.pdf-158-Unnamed_14
Caption: Differentially expressed genes identified in this study (CSCI_8w vs. sham)
Genes (17): UBE2D2 ANKHD1 CHD1L MCCC2 NPHP4 PEX11B CKMT2 ACAP3 PSMC3IP VPS25 RARA MAP1B PDHA1 WDR44 NDFIP1 PIAS3 PRKAB2

Column: NRR-18-2482_Suppl2.pdf-159-Unnamed_0; NRR-18-2482_Suppl2.pdf-159-Unnamed_14
Caption: Differentially expressed genes identified in this study (CSCI_8w vs. sham)
Genes (16): HSD17B7 RAN SNRPA1 PTCD3 LRRC41 ZNF20 SELENOS DNAJB1 EFR3A ARFIP2 C19orf12 SPATA6 GCH1 RRP8 ACTR10 PTPRE

Column: NRR-18-2482_Suppl2.pdf-160-Unnamed_0; NRR-18-2482_Suppl2.pdf-160-Unnamed_14
Caption: Differentially expressed genes identified in this study (CSCI_8w vs. sham)
Genes (14): EEFSEC POPDC3 SERPINF1 LANCL2 H3-3B PNISR ANKRD17 CLUH UBE2G1 KDM6B EIF5A TBC1D14 WBP2 ZRANB2

Column: NRR-18-2482_Suppl2.pdf-161-Unnamed_0; NRR-18-2482_Suppl2.pdf-161-Unnamed_14
Caption: Differentially expressed genes identified in this study (CSCI_8w vs. sham)
Genes (9): PCED1A SDF2 MTSS2 REEP2 VPS4A DLG4 VPS13B PRMT7 FLOT2

Column: NRR-18-2482_Suppl2.pdf-162-Unnamed_0; NRR-18-2482_Suppl2.pdf-162-Unnamed_14
Caption: Differentially expressed genes identified in this study (CSCI_8w vs. sham)
Genes (14): VSTM2L NES PTPRA PCNA DPH2 RBM38 DCAF8 SNAP25 LPIN3 KHDC4 SYT11 SERINC3 BTBD3 RIN2

Column: NRR-18-2482_Suppl2.pdf-163-Unnamed_0; NRR-18-2482_Suppl2.pdf-163-Unnamed_14
Caption: Differentially expressed genes identified in this study (CSCI_8w vs. sham)
Genes (15): DCLK1 AP3B1 DCTN4 TPT1 PIK3C2B CDK8 SLC41A1 PATJ MPRIP POMP MTUS2 USPL1 MYH10 PEMT XPO4

Column: NRR-18-2482_Suppl2.pdf-164-Unnamed_0; NRR-18-2482_Suppl2.pdf-164-Unnamed_14
Caption: Differentially expressed genes identified in this study (CSCI_8w vs. sham)
Genes (17): SLF1 ATP13A3 SLC2A11 RFC3 AGAP3 MYO18B LARGE1 BTG1 EPHB2 STARD13 RNF128 MKRN1 ACTR3B MACROD1 SRRM1 RTN3 CSNK1G2

Column: NRR-18-2482_Suppl2.pdf-165-Unnamed_0; NRR-18-2482_Suppl2.pdf-165-Unnamed_14
Caption: Differentially expressed genes identified in this study (CSCI_8w vs. sham)
Genes (14): EIF2S1 HSD17B4 ZFC3H1 MED6 CTIF ELP3 BMAL1 KRAS DPF2 DGLUCY KGD4 MBD2 ERG28 UNC79

Column: NRR-18-2482_Suppl2.pdf-166-Unnamed_0; NRR-18-2482_Suppl2.pdf-166-Unnamed_14
Caption: Differentially expressed genes identified in this study (CSCI_8w vs. sham)
Genes (15): YWHAQ SPIRE1 EMC7 ROCK2 DPH6 MEIS2 CEPT1 ARL8B SLC38A2 CHL1 PRPF38B SORT1 KIDINS220 EDEM1 SYT6

Column: NRR-18-2482_Suppl2.pdf-167-Unnamed_0; NRR-18-2482_Suppl2.pdf-167-Unnamed_14
Caption: Differentially expressed genes identified in this study (CSCI_8w vs. sham)
Genes (14): RPS15A TIMM17A RELCH MYBPC3 RBM17 NAV1 CDC73 NARS1 ECHDC3 LRP4 KCTD1 FST SOX5 LDHA
